Paper: PMC11368688 (part 10 of 34)
Source: Rummagene, which extracts columns of genes from supplementary tables. Genes are given as human symbols even where the study used another organism, and not in the table's order.

Column: mmc3.xlsx-RPE_biological_process-Unnamed_636
Genes (45): APP C3 CAB39 CDC37 CLSTN1 CRIP2 CTR9 CTSC DPM1 ELMO2 EPPK1 FERMT2 FHL2 FLNA GMPPB GNAS GPC1 GSK3A HK1 HMGCL HSPA2 LONP1 MTA1 MTHFD1 MTOR MYH10 NFS1 NUP155 OTUB1 PAK2 PCBP1 PEBP1 PRPF8 PTGIS RBM15 RFC4 RHOB SAR1B TAP1 TMED2 TPM1 TPM4 UGP2 VAMP3 VCL

Column: mmc3.xlsx-RPE_biological_process-Unnamed_637
Genes (47): ABCD3 ACSL4 ADK AGPAT2 ANXA2 BAG2 BRD3 CDC5L CTBP1 CTNNBL1 CUL3 DPYSL2 EIF3B EPHB2 FLRT3 GNAI1 GSK3A HNRNPA2B1 HNRNPAB LIMS1 LONP1 MACF1 MAPK1 MDK MRPS9 NDUFS7 PABPN1 PRDX1 PRKCD PRPF19 PSMA6 RAP2A RFC2 RPL26 RPL31 RPL6 SHMT2 SLC12A7 SMARCA1 SRCIN1 STT3A TAP2 TFPI2 TOLLIP VASP VPS54 WDR1

Column: mmc3.xlsx-RPE_biological_process-Unnamed_638
Genes (45): ABCB6 ATP6AP2 BSCL2 C3 CLU COL5A1 DDX42 DHCR24 DPYSL3 FN1 FUBP1 HSP90AA1 HSP90AB1 IGF2BP3 KRT9 MAGI2 MAPK3 MFN2 MT-ND1 NAMPT NCBP1 NME1-NME2 NSDHL NUCB1 OXCT1 PPP3CB PSME2 QKI RAB5A RBBP5 RBM4 RPL18 RPL30 RPL7 RPTOR RTCB SART1 SCAF4 TMED4 UBE2Z VMA12 VPS13C WASL WDR5 YBX3

Column: mmc3.xlsx-RPE_biological_process-Unnamed_639
Genes (46): ABCA2 ADSS2 AGK AGRN AP2A1 ASH2L ASS1 CAPN1 CCAR2 CMPK1 CREB1 CRKL CROCC DBN1 EIF3B GNAS GOT1 GSS HNRNPC HSP90AB1 IPO5 KPNB1 MRTO4 MYH9 POGLUT3 PRKAR2A PSMD3 RABL3 RBM4 RPL27 RRAS SART3 SF3B1 SIN3A SLC35B2 SMC3 SYMPK TMED7 TOP1 TTR TYR U2AF2 UGGT1 UNC13D WASL YKT6

Column: mmc3.xlsx-RPE_biological_process-Unnamed_640
Genes (46): ADPRS AEBP1 ALDOC ANXA6 AP2M1 ARPP19 ATP6V0A1 CAMK2B CLCN2 CLYBL CNP COL5A1 CTNNB1 CTSZ DAB2IP DCTN1 DCTN2 DDX23 DHX15 FUBP1 GTF3C5 GUK1 HNRNPA1 HVCN1 IQGAP2 ITGA6 LSM4 MT-ND1 MTHFD1 MTOR MYOF NDUFS3 NUP107 NUP98 PDXK PRNP PSMD5 RALY RPL13 SBDS SLC25A12 SMARCA1 SPTBN2 STBD1 THOC1 TM9SF2

Column: mmc3.xlsx-RPE_biological_process-Unnamed_641
Genes (47): ACADM AHCY ARID1B ASPH ATP2B1 AZGP1 BAX CACNA2D1 CAD CAPG CDC5L CPT1A CREB1 EEF2 FIP1L1 FN1 GAPDH GSS GTF3C4 GTF3C5 HECW1 MAGT1 MANBA MIF MT-ND4 PAFAH1B2 PARP1 PCYOX1L PDCD6IP PIN1 PPP1R10 PPP5C PTPRF RPL26 RPL4 SF1 SMC3 SNRPD2 STXBP1 SULF1 SUPT4H1 SUPT5H TFG TGFB1I1 UBA2 UBE2N USP14

Column: mmc3.xlsx-RPE_biological_process-Unnamed_642
Genes (46): AARS1 ANXA1 ANXA2 ASS1 BAX CAND1 CAT CD47 CDH3 CTR9 CTSC CTSZ DCN DCTN1 DSP EGFR EMG1 FLRT3 HSP90AB1 IARS2 IGF2R MAPK1 MMP14 NME1 NUP35 P2RX4 PGAM1 PGK1 POLR1C PYCR2 RAB10 RPL27 RRAS SIN3A STRAP STS STXBP2 SYNGR3 SYT17 TAX1BP3 TCIRG1 THBS1 USP39 USP5 USP9X YWHAZ

Column: mmc3.xlsx-RPE_biological_process-Unnamed_643
Genes (47): ABI2 ADAM10 ADD1 ADNP AGPAT2 ALDOA ASS1 ATP2B1 CLTA COL18A1 DCAF1 EMILIN1 EXOSC10 FKBP10 GALNT2 GPC1 GPX4 HNRNPD INPP5K KRT17 LIN7C LSM4 MACROH2A2 MCCC2 MT-ND4 NUCKS1 NUP62 OTUB1 PARP1 PDGFRB PDXP PFN1 PGM1 PGRMC1 PIN1 PRNP RAVER1 SARNP SCRIB SRC SRI SRSF9 STS TFRC TMEM109 VAMP3 YWHAH

Column: mmc3.xlsx-RPE_biological_process-Unnamed_644
Genes (46): ABCD1 ACO1 ANK2 ANK3 ANXA3 AP1S2 ATP1B2 CDC73 CLSTN1 CPNE1 DDX39B DDX5 DHCR7 EPS15 GLO1 GOLGA2 HSPB1 KRT19 LTA4H MAD2L1 MAGI2 MAP4 MYH9 NCSTN NDUFB6 NID1 NUDT4 NUP155 PARP1 PIK3C2A PLPP3 PPA2 PPIG PRKDC PRPS1 PTPRD QPRT RBM42 RFC2 SEC61A1 SMARCA4 SRSF3 STRAP SUGP2 SUPT5H TGFB2

Column: mmc3.xlsx-RPE_biological_process-Unnamed_645
Genes (47): ABCA7 ARFGEF2 C4A CAMSAP3 CRKL CTSH CTSV CUX1 DAD1 DHCR24 DHX9 DUSP3 DYNLRB1 EMILIN1 GDI1 GLG1 HAAO HCFC1 HDAC1 IARS2 IGF1R IL33 LYZ MAPRE3 NDUFC2 NDUFS4 NUP107 NUP62 PARP1 PFAS PHF5A PLA2G15 PPCS PRKAR2A PRMT5 PSPC1 RAB14 RAB38 RPS8 RRBP1 SARS2 SLC30A1 TBCD TMEM106B UGP2 YWHAE YWHAH

Column: mmc3.xlsx-RPE_biological_process-Unnamed_646
Genes (46): ACSL4 ATP6V1G1 CAPZA1 CCN2 CPT1A CTSH CUL3 ENTPD8 H1-0 HNRNPA2B1 IGFBP5 ILK IWS1 KHDRBS1 KRT5 LMOD1 LSM14A MAP1B MPST MSN NAP1L4 NFIC NPC1 NUCKS1 NUP160 PAF1 PEBP1 PIAS1 POLR1C PSMC5 PSMD5 RAB35 RPL37A SEMA4B SET SFPQ SNRNP70 SORBS2 SRC SSR1 SUPT16H TGFB2 TP53BP1 UGDH VPS26B WFS1

Column: mmc3.xlsx-RPE_biological_process-Unnamed_647
Genes (45): APEX1 ASS1 ATP2B2 BRD4 CRB2 CSRP1 CSTA CSTF2 CTSC DEK DNAJC3 EIF4A3 ERGIC3 FARSA FN1 GNPDA2 GSPT1 HSP90AB1 IGF2BP2 KRT1 MIF NAXE NIPBL NPM1 NUP133 NUP93 PAFAH1B1 PARK7 PCMT1 PDLIM7 PDS5B POLR2E PPP1R7 PPP2CB PPT1 PSIP1 PTMA ROMO1 RPL7 SF3A2 SRP54 SRSF9 TCIRG1 THOC2 ZC3H14

Column: mmc3.xlsx-RPE_biological_process-Unnamed_648
Genes (44): AGRN AK1 AP1B1 BDH2 BST2 C3 CCAR2 CD9 CDC50A CDC73 CLIC4 CNTNAP1 CPSF7 DCPS DPM1 ERMN EXOSC6 GJA1 GNL3 GOLGA4 HAGH HSD17B4 KRT6B MAOA MAPK1 NIBAN2 NPEPPS NRP2 PAF1 PEF1 PFKL PFKP PIK3C2A PMVK PPP1R9B PRPF19 PRPF3 PSME2 RAD21 SEC22B TBCB TNFRSF14 TPR UBE2K

Column: mmc3.xlsx-RPE_biological_process-Unnamed_649
Genes (48): ACTN4 ADAR AGPAT2 ALYREF APEH ASH2L ATXN10 C4A CAD CFL2 CLIC4 CLTC CTSZ DHX9 EXOSC4 GSK3A HMGA1 HNRNPH1 IPO7 ITGA3 MOCS1 MYH10 MYH9 NCBP1 NDUFS3 NFIX NIBAN1 NUBP1 NUP155 PFKM PGK1 PLAA POLR2A PSMA6 PSMB6 PSME1 PTPRD RPL4 RPLP2 SCRIB SGTA SLC16A3 SYMPK SYNE2 TIMP3 TMEM109 TPR WDR77

Column: mmc3.xlsx-RPE_biological_process-Unnamed_650
Genes (47): ABCD1 ABCE1 AKAP8L ANK2 AP2A1 CACNA2D1 CAPG COL4A2 COL5A1 CSTF3 DDR2 DHX9 DNAJC3 GDI2 GFUS GLDC GSK3A HDAC1 HMGCL HNRNPA1 HNRNPU IRF2BPL LAMA5 LAMB1 LHPP LSS MAN2A1 MAVS NDUFA9 NDUFB8 NDUFS7 PADI2 PHF5A PPA1 PPP2R1A PPP5C PRDM16 RAB10 RBM14 RPL21 SORCS2 SRRT SYNGR3 TRIM28 VTA1 XRCC5 YBX3

Column: mmc3.xlsx-RPE_biological_process-Unnamed_651
Genes (49): ADD1 AK5 ATP1B1 ATP8A1 BEST1 BSCL2 CD151 CELSR2 CMPK1 COL4A1 CRK CTBP2 DCN DDT EPHB2 FBN1 FKBP4 FXR1 GAPDH GPC1 HNRNPA0 LAMB1 MACROH2A1 MFN2 NDUFS2 NME1-NME2 NUTF2 PCSK6 PFN2 PGK1 PTBP1 RAB18 RANBP2 RBM39 RPL6 SNRPD2 SNX12 SRC SRP14 SUPT16H TARS2 TCERG1 THOC1 TP53BP1 TRIM28 TUBA4A UFC1 WASL XRCC6

Column: mmc3.xlsx-RPE_biological_process-Unnamed_652
Genes (48): ATP6V1C2 ATP6V1D CLTC CNDP2 CTSH F11R FSCN1 FUS GTF3C5 HLA-C HNRNPD HSPB1 IGF1R IGF2R ILF3 LAMA2 MCCC2 MTOR MTX3 NAMPT NPM1 NR2C2 NUP214 NUP58 PDLIM4 PEF1 PLOD3 PRPS2 PTK2B PTPRK RALA RING1 RPRD2 SCARB2 SORBS3 SRSF9 SYNE2 THRAP3 TIPRL TRAPPC8 TSPAN8 TTR TUBA1A TUBB4A UBE2N USP14 VAMP3 YARS1

Column: mmc3.xlsx-RPE_biological_process-Unnamed_653
Genes (49): AARS1 ANK2 ANXA1 ANXA3 BCAS2 CCN2 CD9 CST3 EIF5 GSTP1 GTF3C4 HHATL HNRNPA2B1 HNRNPDL HSPG2 IQGAP1 ITGA3 LGALS3 LNPEP LPCAT1 MACF1 MYO1C NCAM1 NDUFA7 OC90 PAF1 PFN1 PLOD3 PLRG1 PLXNA1 PPA2 PRKDC PTPMT1 PTPRK RFC2 ROMO1 S100A9 SCAI SCD5 SERPINB6 STBD1 TARDBP TPM1 TRA2A UBE2L3 VPS54 YWHAE YWHAH YWHAQ

Column: mmc3.xlsx-RPE_biological_process-Unnamed_654
Genes (48): ACSS1 ADAR AEBP1 AP2B1 APEX1 CCDC47 CTR9 CUL3 DKC1 DLG3 FBN2 FLG G6PD GFPT1 GLG1 HNRNPAB HNRNPL IGF2BP2 IGFBP5 KHDRBS1 KRT16 LNPK MAP4 MAVS NDUFS2 NUP210 PADI2 PAICS PDGFRB PKP4 PMPCB POLR1C PPP1CA PPP5C PSPC1 RAB14 RAD21 RBM26 RDH10 SDHA SERPINF1 SRCIN1 SRM TBL1XR1 TFG THY1 UQCRC2 WARS1

Column: mmc3.xlsx-RPE_biological_process-Unnamed_655
Genes (47): ABCB6 AFDN ASS1 CAT CD46 CERS1 CPSF1 CSTA DDB1 DDX3X DDX5 EIF4A2 FLRT3 GAP43 GLRX3 GPX1 GTF3C1 H1-0 HACD3 HEBP1 HNRNPR HPRT1 KRT18 LCMT1 LHPP ME1 MFAP2 NFS1 NPC1 PABPN1 PNPO PPP1R9A PSMD5 QKI RAB5A RAB5B RAD23B RIDA SERPINF1 SF3A2 SNAP23 SNRNP200 SPON2 SRP19 UCHL1 UFC1 WDR5

Column: mmc3.xlsx-RPE_biological_process-Unnamed_656
Genes (47): ALDOC AP2A1 APRT ATP1B2 ATP5PB BUB3 CLCN2 CLTA COL4A1 CPD CPSF2 CYC1 DDX3X EIF4A3 EPHB2 ERLIN1 F11R GPI HMGCL HNRNPH1 JUP KDM3B KDSR KRT19 LOXL1 MATN2 MIF MYH10 NCBP3 OLA1 PRPS1 PSMD3 PSME2 PTMA RABL3 RIDA S100A10 SGTA SNRPA SNX25 STIP1 TRAPPC1 TSFM VAMP3 WDR77 XRCC5 ZCCHC3

Column: mmc3.xlsx-RPE_biological_process-Unnamed_657
Genes (47): ADD1 ANXA1 APP ATP6V1A ATP6V1H CBX8 CCDC47 CDC37 CLU CPSF7 CTSZ CUL1 DYNLL1 EFEMP1 ERBIN FAF2 FUBP3 HDGF HSPA4 HSPG2 KDM1A KRAS LMAN1 MAGT1 MAPK1 MBD3 MFN2 MYOF NCBP1 NUDT21 PARP1 PCNA PLXNB2 PPCS PTBP1 RAB38 RBM15 RFC2 RHBDD1 SEC61A1 SERPINB6 SMPD4 SV2A TARS2 TCIRG1 VPS4A WFS1

Column: mmc3.xlsx-RPE_biological_process-Unnamed_658
Genes (46): ABCD1 AFDN AGRN CAVIN1 DKC1 DNASE1L1 DUSP3 EXOSC4 GCN1 GSK3A IPO9 IQGAP2 IRF2BPL MYH9 MYO1C NASP NCBP1 PADI2 PFKL PFKM PHC2 PICALM PPM1A PRKCD PRPF19 PTGIS PTPRF PTPRK RAB38 RAB6B RCOR3 RPL31 RPS16 SCPEP1 SET SF3B2 SPCS3 SRI STMN1 TGFB2 TMED10 TMEM38A TRIOBP UFL1 VDAC1 XRN2

Column: mmc3.xlsx-RPE_biological_process-Unnamed_659
Genes (44): ADAR ALDOC BGN CSTF2 CTSH DCLK1 DCTD DCTN1 EGFR ELOB FBP2 FLNA HYDIN INPP5K ITGB4 LAMB1 LMOD1 LONP2 MFAP2 MSI1 NDUFA7 NUP98 P2RX4 PDCD6IP PDS5A PFN2 PHF5A PRKAR2A PRNP PSMB6 RAP2A RBM4 RPL21 RPL30 SF1 SHMT1 SLK SMARCC2 SNX4 SSR1 TFIP11 TGFB1I1 XRCC5 YBX3

Column: mmc3.xlsx-RPE_biological_process-Unnamed_660
Genes (45): ACTR1A AK1 AK5 ASPH C3 CCT6A CSRP1 DCLK2 DDAH2 DYNLL1 FLNA FOLR1 FUBP1 HNRNPA0 ILF2 KRAS KRT1 MANBA MFGE8 NAMPT NAT10 NUP205 PAF1 POGLUT2 PSMD5 RAB2A RAP2A RHOB S100A7 SART3 SERPINA1 SETD3 SFPQ SIN3A SORBS3 SRI SRRM2 STXBP2 SUPT16H SUPT6H TAPT1 TCOF1 TFRC TOR1AIP1 UAP1L1

Column: mmc3.xlsx-RPE_biological_process-Unnamed_661
Genes (46): AP1G1 AP2A2 ATP6V1B2 ATP6V1C2 CAB39 CCAR1 CCT8 CD47 CDC73 COX7A2 CREB1 DAAM1 DDB1 DVL3 EIF5 FLRT3 GFPT1 GOLGA2 GSTM3 HNRNPK HNRNPL INPP5K IQGAP1 JUP MAP2K2 MAP4 MGP MOCS1 MSN MTAP NXF1 PGAM1 PRMT5 PSAT1 PSMA7 S100A9 SAR1B SYMPK TARDBP THOC2 THRAP3 TMED1 TWF2 WASL WFS1 XPO7

Column: mmc3.xlsx-RPE_biological_process-Unnamed_662
Genes (46): ABR APEX1 APPL1 ARHGDIA BST2 C3 CAMK2B CAMSAP3 CAT CLYBL CTSC CUX1 DHX9 DPM1 FOXK1 HNRNPA2B1 IGF2BP3 JUP MAOB MAPK3 MDK MIF NRP2 NUP107 PGM1 PHC2 PLGRKT PLIN2 POLR2G PPA1 PTPRA RAD23B RALB RALY SFRP5 SGTA SLC2A1 SMARCA1 SRM SYNPO TARS1 TGFB2 TIAL1 UBE2N UGDH ZC3H11A

Column: mmc3.xlsx-RPE_biological_process-Unnamed_663
Genes (46): ABCA7 ACTN1 ACTN4 APRT C2CD5 CACYBP CAMSAP3 CDC37 COL4A2 CYB5R1 DSC1 EIF4A3 EPHB3 FASTKD4 GLUD1 GNAS GSTM2 HECW1 HSP90AB1 KPNB1 MAPK1 MARK2 MSN PABPN1 PDS5A PGK1 PKM PMPCA PPP1R10 PPP2R5D PRPF19 RAB35 SERPINB9 SLC25A12 SUPT4H1 SYMPK TIMP3 TMEM43 TTC7A UBA2 UBXN4 UFL1 USP9X WARS1 WTAP XRN2

Column: mmc3.xlsx-RPE_biological_process-Unnamed_664
Genes (46): ABCB7 ANXA1 ATP2B2 ATP6V1A BRD4 CAP2 CCN2 EDC4 EPS15 FARSA GSK3A GTF3C1 GTF3C4 HINT1 ITGA6 LIN7C LONP1 MSI1 MYEF2 NMNAT1 NSFL1C NUP153 NUP160 PDHX PDXK PDXP PFKP PFN1 PRDM16 PSME2 PTGIS PTP4A3 RAC3 RPL37A RRAS SIN3A SMARCA1 SMARCC2 SRSF1 SYNGR3 TKT TPR WNT2B YARS1 YWHAZ ZNF207

Column: mmc3.xlsx-RPE_biological_process-Unnamed_665
Genes (45): ADNP ALDOA CCNA2 CDC50A CDC5L CELSR2 CREB1 CSTB CTSZ DAB2IP DCPS DDX5 EXOSC2 F11R GLDC HNRNPH1 HSD17B12 IGF1R IMPDH2 KRT85 LGALS3 LTA4H MTA1 MTOR MVP MYH9 NMNAT1 NRP2 PARK7 PIN1 PLXND1 PPT1 RAP2A SCAI SLK SPTAN1 STX8 TCOF1 TFPI2 THOP1 TUBA4A UQCRQ USO1 VTA1 XRCC6

Column: mmc3.xlsx-RPE_biological_process-Unnamed_666
Genes (43): ABCD1 AP1S2 ATP1B1 CPNE1 CRMP1 DBN1 DDX39B DUSP3 EGFR ENTPD8 FASN FLNA GTF3C2 HSPB1 IL33 IQGAP1 LAMC1 MAOB MT-ND1 MYH10 MYL9 NAMPT NUP107 NUP210 PCNA POR PRKCB PTBP1 RAB14 RHOB RRBP1 SDCBP SET SF3B6 SHMT2 SMARCA4 SPCS2 SUPT16H TAGLN2 THOC2 YWHAB YWHAZ ZMYND8

Column: mmc3.xlsx-RPE_biological_process-Unnamed_667
Genes (44): ACOT7 AGRN ALG12 AP2M1 ATP6AP2 ATP6V1B2 ATP6V1D BRD3 C3 CAVIN1 COL4A2 DCTN1 DDX39B FUBP3 GAPDH GATAD2A GBP1 GDI1 GPM6A GTF3C3 HLA-A HSP90AB1 IGF2BP3 IGFBP5 LIMS1 LRPAP1 MOCS1 NDUFS5 NFIC NFS1 NPC1 NUTF2 OC90 PCBP1 PTPRK RABL3 RPLP2 SOD3 TAGLN2 THBS1 WASL WFS1 YWHAH ZMYND8

Column: mmc3.xlsx-RPE_biological_process-Unnamed_668
Genes (46): ADAR AEBP1 APEX1 APRT ARHGDIA ARL2 BAX BSCL2 CCNA2 CCT5 CMPK1 COL4A2 CTSC CTSH DCTD DSP ERLIN2 FSCN1 GOT1 GPC1 GSPT1 HMGCL HSP90AA1 LRPPRC MACROH2A1 MT-ND4 MYH11 PBXIP1 PCNA PIAS1 PMPCB PPA1 RPL18 RPS8 SEMA4B SF3A3 SF3B3 SHMT1 SMC1A SRSF10 TMEM106B TMOD1 USP5 VPS4A WDR77 YWHAG

Column: mmc3.xlsx-RPE_biological_process-Unnamed_669
Genes (46): ADAR AGL AGRN ANK3 CMAS CTR9 DAB2IP EIF4A3 GFUS GTF3C5 HSPG2 ILK LIG3 LIN7A LIPG LONP1 MAB21L1 MACROH2A2 MFN2 MTOR NASP NDUFS6 PABPN1 PAFAH1B1 PDK2 PGM5 PLGRKT PLIN2 PPIH PPP2CB PPT1 PRPF19 PRPF31 PSMA7 PSME1 PSMF1 RAB33B RRAS S100A13 SFPQ SNAP23 SUPT6H WDR1 YARS1 YWHAE ZC3H14

Column: mmc3.xlsx-RPE_biological_process-Unnamed_670
Genes (46): ATIC ATP1B2 BST2 CBX8 CUL3 DCLK1 DDX17 DSC2 EGFR FECH GFPT1 GNAS GTF3C4 HARS2 HDAC1 HMGA1 ILK KRT17 KRT19 KRT6A LRPAP1 MACF1 NCBP1 NCSTN NUDT16L1 NUP37 PAF1 PCNA PDCD4 PEBP1 PIN1 PPP2R1A PRMT5 PRNP PSME2 S100A6 S100A7 SMARCA4 STXBP1 SULF1 SUPT4H1 TM9SF4 TOP1 UBA1 UBR5 YBX3

Column: mmc3.xlsx-RPE_biological_process-Unnamed_671
Genes (45): ACTN4 AGRN ANK3 ASPH BASP1 CAMK2D CD47 CSTA CTR9 CTSH CYRIB DHCR24 DNM1L DPYSL2 EXOSC2 FBP2 GDA GLUD1 GNL3 HDAC1 HNRNPL HNRNPM HSPB1 KHSRP LMAN1 LNPEP MACROH2A1 MTOR NAPRT NUP133 NUP35 PAFAH1B1 PFKL PFN1 RAB33A RAD23B RAMAC RHOBTB3 RNMT S100A7 S100A9 SART3 SLC25A4 SRC THBS1

Column: mmc3.xlsx-RPE_biological_process-Unnamed_672
Genes (44): ADAM10 ADSS2 ARID1A CD151 CDC5L DDAH2 DDX5 DSC1 EMILIN1 GAPDH HCFC1 IK IRF2BPL KRT18 NUP155 PDCD4 PDHA1 PDHB PEF1 PLAA PLCD1 POLR1C PPP2CB PSMB6 QKI RBBP5 RPL6 RPL7 RPS16 S100A9 SGTA SLMAP SMC3 SNX25 SNX27 SRC TJP1 TRIM28 TWF1 UBE2K VPS26B WDR33 WTAP YWHAH

Column: mmc3.xlsx-RPE_biological_process-Unnamed_673
Genes (45): AGA ALKBH5 APEH ARL3 BANF1 BNC2 CAPN1 CDC37 DUSP3 DYNC1LI2 EDC4 ERBIN ERMP1 FLG GPD1L GPM6A GPX1 GSPT1 HSP90AB1 ILF2 KRT19 MOGS MTAP NFS1 PAF1 PARP1 PEF1 PIAS1 POGLUT2 PRDM16 PRPS1 PSMA6 PTK2B QDPR RBM39 RDH10 RHBDD1 RPLP2 SEC63 SERPINB9 SNX4 SRP54 SRSF7 U2AF2 USP5

Column: mmc3.xlsx-RPE_biological_process-Unnamed_674
Genes (46): ABCC1 ANK3 ATP1B2 CAB39 CARS1 CAT CDC50A COL5A1 CRYAB CTR9 DLG3 FUS GANAB GJA1 GLYR1 GSK3A HMGA1 HNRNPL HSPB8 HTRA1 IGFBP5 IPO5 KRT1 MAD2L1 MBP NDUFA8 NUP133 NUP93 PARP1 PPCS PSAT1 PSIP1 PSMD3 RBM47 RFC5 RPL13 RPL30 S100A11 SRRM1 SRSF5 SV2A TGFB2 TM9SF4 WFS1 XRCC5 XRCC6

Column: mmc3.xlsx-RPE_biological_process-Unnamed_675
Genes (45): ANXA5 ASH2L ASS1 ATP5PB CAD CCAR2 CDC73 CDK5RAP3 COX5B CSTF2 CTNNBL1 CTSC DAD1 DSC2 EEF2 EPHB2 GFRA2 GGCX GJA1 GTF3C2 IL33 IMPA1 KHSRP LGALS3 MAN2A1 MAPRE3 NUBP1 PDK1 RBM15B RCC1 RHOB RTN4IP1 SBF1 SEC61A1 SEH1L SGTA SMARCE1 SMCHD1 SRM TFPI2 TGFB2 THOC1 UBE2L3 XPO7 YWHAQ

Column: mmc3.xlsx-RPE_biological_process-Unnamed_676
Genes (44): ABCE1 ADD1 BST2 CD9 CDC37 CHERP CNPY3 DDT DDX3X DNASE1L1 DSG2 DUT EGFR FOXK1 GATAD2A GBE1 GMPPB HNRNPU IGF2BP3 IGFBP5 KRT2 LMOD1 MYBBP1A NAMPT NME1-NME2 NUP210 NUP88 PPP2R1A PRPF19 PTGIS PTPN11 QDPR QKI RAB14 RANBP1 RING1 SF3A3 SPR TIAL1 TPR UBR5 USP14 XRN2 ZC3H14

Column: mmc3.xlsx-RPE_biological_process-Unnamed_677
Genes (45): AARS1 ACTN4 ADSS2 AK1 ANXA7 CAMK2A COL4A2 CSRP1 CSRP2 DAG1 DHX9 DPYSL2 FKBP1A FLNA G6PD GSK3A HDAC2 HNRNPM HSPG2 INPP5K KRT18 LMAN1 LPCAT1 MAP1B MAVS NFS1 NIPBL NMNAT1 NONO NUP54 PALS1 PLPP6 PPP1R7 RANBP2 RAP2A RBM10 RFC1 SEC22B SERPINF1 SRSF1 SUMF2 UBAC2 UFL1 WASL YBX3

Column: mmc3.xlsx-RPE_biological_process-Unnamed_678
Genes (45): AARS1 ABCB7 ACTR1A ADPRS ADSS1 AEBP1 ATIC CACYBP CDC73 CRYAB CST3 DDAH1 EPHB2 ERLIN2 FOLR1 GJA1 GOLGA2 GUK1 LONP1 MBOAT7 NCCRP1 NPM1 PADI2 PDGFRB PHGDH PKP4 PLXNB3 PPP1R9A RBM14 RFC1 RIDA RPL26 RPS16 SART1 SART3 SDCBP SNU13 SRSF7 SUN1 TCIRG1 TCOF1 TFPI2 TP53BP1 UCHL1 WDR77

Column: mmc3.xlsx-RPE_biological_process-Unnamed_679
Genes (46): ABCD3 ACAD9 C2CD5 CCAR2 CCN2 CXADR DDX42 DHX9 EFR3B EIF2B1 EIF4G2 EIF4H FABP5 GPX1 GSTP1 HACD3 HNRNPU JUP KIF2A KRAS KRT1 LGALS3 MFN2 MTA1 MTA2 NAMPT NCBP1 NUP107 NUP43 PARP1 PDGFRB PGM2 PLGRKT POGLUT2 PPA1 PPP1CA PSME1 RRBP1 STXBP1 THBS1 THOC2 THY1 TOP1 TTR WNT2B XRCC5

Column: mmc3.xlsx-RPE_biological_process-Unnamed_680
Genes (46): ACOT7 ADAM10 AKAP12 ANXA1 APP C3 CACYBP CNN1 CXADR DAAM2 DDX23 DYNLL1 EI24 EIF4A2 ELAVL1 F11R FECH FKBP4 FLNA GAPDH GDA HSPA2 IARS2 IRF2BPL L2HGDH LOXL1 LPCAT1 MRTO4 MTOR NUP153 NUP210 PGK1 PHC2 PLXNB2 PPM1G PRKDC RAD21 RBM25 RHBDD1 RNH1 RPL27 SHMT2 SLC2A1 SUPT4H1 TMED5 WASL

Column: mmc3.xlsx-RPE_biological_process-Unnamed_681
Genes (46): AFDN APP BST2 CA2 CCN2 CLYBL CNTN1 COL11A1 ELAVL1 ELOB FDXR HDAC1 HDGF HSP90AA1 IGF1R IRF2BPL KDM3B MAOB MSI1 NUCKS1 NUP62 OC90 PDCD4 PDS5B PFN1 PFN2 PGAM1 PICALM PLOD3 PPA2 PREB PRKCD RALA RNMT RPL4 RRBP1 SAR1B SEC61A2 SERPINH1 SMC3 STMN1 THY1 TMED2 USP5 VASP YARS1

Column: mmc3.xlsx-RPE_biological_process-Unnamed_682
Genes (46): ACTN4 ANK3 APRT CA2 CDC73 CELF1 CKAP4 CNN3 CPSF2 CRAT CTNNB1 DDX3X DDX5 DNM1L EXOSC10 F11R ILF2 KRT9 LONP2 LRPPRC MFGE8 MYO7A NAT10 PDCD6IP PGM1 PLBD1 PLXNA1 PPP3CB PRDX1 PTPRK RBM42 RER1 SCAI SF3B1 SMCHD1 SORBS3 SPATA20 SRC SRSF9 TAPT1 TAX1BP3 UCHL1 USP39 VAPB VPS4A XRCC5

Column: mmc3.xlsx-RPE_biological_process-Unnamed_683
Genes (47): AKR1B1 ARL3 BDH1 CAB39 CAT CGNL1 CLU CTR9 DHX15 DHX9 DUSP3 G6PD GNAS GOT1 HNRNPD INPP5K ITGA3 ITGA6 JAM3 LIG3 MAPK3 NASP NUMB NUP155 NUP160 PDLIM3 PFN1 PGAM5 PMVK PPM1A PRDX1 RAB14 RAB18 RALA RFC4 RPL21 RPL37A RRAS SAR1B SIRPA SRSF3 TAGLN2 TARDBP TGFB1I1 TRIM28 UQCRC2 XRN2

Column: mmc3.xlsx-RPE_biological_process-Unnamed_684
Genes (46): ADAR ANXA2 ARPP19 CAMSAP3 CCDC47 CCN2 CCT2 CDK5RAP3 CTNNBL1 CXADR DCLK1 DCN FIP1L1 FUS GALNT1 GNAQ GSTM2 HSP90AB1 HYDIN IGF2BP3 ITGA3 KDM1A LAMB2 LTBP1 LYZ MAP2K2 MAPRE3 NME1-NME2 PARK7 PCNA PPP1R9B PRKDC PTPRK RDH10 RFC4 SBDS SETD3 SF1 SIN3A SLC25A4 SMARCA1 SMPDL3B SRSF4 TLN1 TYR WFS1

Column: mmc3.xlsx-RPE_biological_process-Unnamed_685
Genes (48): AGRN ANKFY1 APP APPL1 ASPH CCT8 CLTA CRKL CTSC DAG1 DBNL DDX5 DPP7 EHD1 FASTKD4 FLRT3 FOLR1 GFM1 GULP1 HSP90AB1 IGFBP5 JAM2 LGALS3 LIPG MAPK3 NAXE NDUFS3 NES NME1 NPC1 NRF1 NUP98 OGDHL PAWR PFAS PIN1 PPP5C QKI RAB33A ROMO1 S100A7 STRAP STT3A SULT1A1 TFG TJP1 TUBA1A VAMP3

Column: mmc3.xlsx-RPE_biological_process-Unnamed_686
Genes (48): ABCA7 ADSS2 AGPAT2 AKAP12 CA2 CAPG CAT CLTC CNP DCN DSC1 DSP DUSP3 EIF4A3 ERO1A FMNL2 FN1 GTF3C5 HMGCL KHDRBS1 MRAS MYO7A NDUFS1 NME1-NME2 NOG NSFL1C NUDT5 NUP133 PBXIP1 PDHA1 PICALM PKP2 PMVK PPM1B PPP1R7 PRNP PRPF19 PRPF4 PTPRM RAB38 SARNP SERPINF1 SRSF1 SUDS3 SYNGR3 TIAL1 UBE2N UBXN6

Column: mmc3.xlsx-RPE_biological_process-Unnamed_687
Genes (44): ADAR AKR1B1 BAIAP2 BRD4 CAMK2B CDH3 DAB2IP DYNC1LI2 ELAVL1 ELMO2 FN3KRP FOXK1 G6PD GPAA1 GSTM2 GUK1 HMGCL HSPG2 JUP KRT14 MTAP MYRIP NIPBL NUDT4 OTUB1 PAK1IP1 PDS5B PIP PMPCA PSMA6 PTGIS PTK7 PTPRA RIDA SHANK2 SMARCA4 SPTAN1 SSB TFAM UFL1 VAMP3 WFS1 YBX3 YWHAH

Column: mmc3.xlsx-RPE_biological_process-Unnamed_688
Genes (47): ACTN1 AMFR ANXA7 ATP1B2 CAB39 CARS1 CBX8 CLIC1 EPS15 FHL1 GPC1 GPD1L HMGA1 HNRNPR HSD17B4 LHPP LIMS1 ME1 MRAS NDUFB6 NUP62 PARK7 PARP1 PEPD PLOD1 PRPF19 RAB38 RBM10 RFC2 RPL31 S100A6 SART3 SDCBP SH3GLB1 SLC35B2 TAPT1 TRAPPC1 TSFM UGP2 USP9X VMA12 VPS13C VPS4A WARS1 WDR77 YWHAE YWHAZ

Column: mmc3.xlsx-RPE_biological_process-Unnamed_689
Genes (46): AARS2 ACSL4 ACTN1 ALYREF AP1M1 BIN1 CNP COX5B CRAT CUL3 DAD1 DBN1 DCLK1 EMILIN1 GJA1 GSTO1 H1-10 HLA-A HLA-C HSPA2 HSPA4 IARS2 IGF2R IPO5 MDK MFN2 NCBP1 NID1 NUP107 OXCT1 PIP PKP2 PTGIS RER1 RPL18 RPL6 S100A7 SAE1 SBF1 SNX12 STXBP1 SURF4 TARS2 THBS1 TMEM109 ZMYND8

Column: mmc3.xlsx-RPE_biological_process-Unnamed_690
Genes (48): AP2B1 ATP6AP1 AZGP1 BAX C3 CSTA DHX30 DUT EFEMP1 GAPDH GNL1 H1-5 HNRNPC HSD17B2 IDH1 IGF2BP3 ILK IRF2BPL KRAS KRT5 LRPAP1 LRPPRC MARK2 MRTO4 NAP1L4 NIBAN2 NUBP1 OXCT1 PC PRKCD PRPF3 PSMB6 PTPRD RPL30 RPL7 RPRD2 S100A9 SFPQ SPTAN1 SSR1 STIM1 TGFB2 THOC1 TMED10 TUBB6 VMA12 YBX3 YWHAE

Column: mmc3.xlsx-RPE_biological_process-Unnamed_691
Genes (47): ANXA1 AP2M1 ARPP19 AZGP1 BCAS2 CUL3 CYP1B1 DDX17 EXOSC4 FLG GAPDH GFPT1 HNRNPK HNRNPU IL33 ITGB4 KRT1 KRT80 LIPG LTBP1 MACROH2A1 MAOA NCSTN NHERF2 NUCKS1 PACSIN1 PFN2 PGK1 PHC2 PLPP6 PPP3CB PRDM16 PSIP1 PSMD3 PTDSS1 PTP4A3 RAP2A RBM15 SLC7A5 SRSF1 SUPT6H TGFB1I1 TWF2 UNC13D UROD USP5 YWHAB

Column: mmc3.xlsx-RPE_biological_process-Unnamed_692
Genes (46): ACP1 AGAP3 ASH2L BAX C3 CDC73 CDKN2AIP CPSF1 CSTA CSTF3 DCTN2 DHX16 DKC1 EIF4G2 FAF2 FLNA FRZB GLG1 GLO1 HTRA1 ITGA6 KRT6B LPCAT1 MTA1 NAT10 NMNAT1 NUP54 NUP58 PEBP1 PFKP PPP1R9B PPP3CB PRMT5 PSMD5 RAB35 RAD23B RFC1 SDCBP SEC22B SIN3A SORBS3 SRP9 SRSF9 STXBP1 TGFB1I1 UBA2

Column: mmc3.xlsx-RPE_biological_process-Unnamed_693
Genes (48): ABCD3 AGL ALDOA ANXA3 ATXN10 BCAT1 CAB39 CAP2 CNTNAP1 CPPED1 CREB1 DDAH1 DHX9 DLD EHD1 EXOSC10 FLRT3 GDI1 HDAC1 HNRNPA0 HNRNPA1 IDUA LTBP2 ME1 MIF NCSTN NUP133 NUP155 PEF1 PGM2 PLAA PLXNB2 POGLUT1 PTPRD RPL26 RTN4IP1 SHMT2 SIN3A STX8 TARDBP THBS1 TMCC2 TTC7A TUBB3 UBXN4 VASP WASHC4 WDR1

Column: mmc3.xlsx-RPE_biological_process-Unnamed_694
Genes (47): ABI2 ADAM10 ARID1A ATP5PB BSG CAD CCN2 CHCHD2 CLTC FECH GBP1 GLDC GMFB HAAO IGF2BP3 LAMA5 LIG3 LNPEP MAPK1 MAPRE3 NCSTN PARP4 PDCD6IP PIN1 PPT1 PRKAR2A PTK2B QPRT RAB5A RDH10 RPL18 RPL27 SIN3A SLC25A12 SNRPD2 SRC SRSF3 SYMPK THY1 TIAL1 TRAM1 UBE2K UBE2N UBR5 UNC13D XRN2 YWHAG

Column: mmc3.xlsx-RPE_biological_process-Unnamed_695
Genes (46): ATP2B1 CAT CCNA2 CYRIB DSTN ERO1A FASTKD4 GMPR2 GOT1 HAAO HECW1 IGFBP5 KHSRP LSM4 MBD3 MYBBP1A NAXE NDUFS4 NMNAT1 PCNA PDXP PEF1 PITPNB PMPCB PREB PSMA6 PSME1 PYCR2 RAB10 RAB33B RBM15 RNMT RNPEP RPS8 SCD5 SF3B1 SH3GLB1 SRI SRSF4 TMED2 TRIM28 TSPAN14 UCHL1 UFL1 VCL ZC3HC1

Column: mmc3.xlsx-RPE_biological_process-Unnamed_696
Genes (45): ACSS1 ADD1 ADNP ASPSCR1 CAMK2A CAPN2 CBX3 CCT3 CLIC4 COTL1 CXADR DEK DNASE1L1 EIF4H GTF2I HDAC2 IK INPP5K IPO5 IQSEC1 LLGL1 LRPPRC MAP1B MCCC2 MFN2 MIF MYH9 PCYOX1L PDLIM4 PHGDH PIAS1 PMVK PPP1R7 PSMA7 RAB14 SF1 SLC23A2 SNRPA STRAP SUPT5H TMOD1 TP53BP1 UBA2 WDR5 YWHAZ

Column: mmc3.xlsx-RPE_biological_process-Unnamed_697
Genes (45): ABI2 ADAR AKR7A2 AP2A1 APP ARL2 ARL3 BDH1 COG6 CRMP1 CST3 DAB2IP DAD1 DAGLB DDX39B EGFR EPHB2 FLNA FSCN1 GDI1 GNAS HAGH HNRNPH3 LGALS3 MAPK1 MLYCD NME1 NUP35 NUP62 PHF5A PPA2 PRNP RAB38 RHBDD1 ROMO1 RPL26 SCARB2 SERPINA1 SNRNP200 SNX12 SPTBN2 TCOF1 THOC1 U2AF2 WNT2B

Column: mmc3.xlsx-RPE_biological_process-Unnamed_698
Genes (47): ACOT7 AKR1B1 ANXA3 AP2B1 ATIC CCAR1 CD9 CFL1 COL1A2 CYC1 DHCR24 FARP1 FLNA GOLGA2 GPS1 GSTP1 HLA-A HMGCL HSPG2 IGFBP7 IPO7 LHPP LMAN1 LMBRD1 LYZ MYH11 NAE1 NFIX NONO OC90 POLDIP3 PSPC1 PTGIS RFC4 RPL13 RPL27 RRAS RTCB SARNP SEMA4B SLC12A2 SLMAP SULF1 SUPT16H TACC1 USP14 WDR77

Column: mmc3.xlsx-RPE_biological_process-Unnamed_699
Genes (46): AARS1 ABCC1 ADH5 APEX1 APRT CDC5L CKAP5 COL11A1 COL4A1 DSP EEF2 ERLIN2 EXOSC6 EXOSC8 FUBP1 FUBP3 GNAQ H1-0 HK1 ILK IRF2BPL LIPG LSS MYH9 NDUFV1 NUP214 PDK1 PIN1 RAP2A RBM26 RPS16 RTN4 SDCBP SDHA SERPINF1 SFRP5 SLC27A6 SLC2A1 SNRNP70 STT3A STT3B SUPT5H TAP2 TARS2 TMEM65 TTR

Column: mmc3.xlsx-RPE_biological_process-Unnamed_700
Genes (46): ADH5 ANXA1 BDH2 C3 CLTB CNN3 COL14A1 CRYAB DDT DDX17 DNAJC3 GFUS HSP90AB1 HSPB1 IFITM3 KRT1 KRT6A LIG3 NCBP1 NDUFA5 NME1-NME2 NUP133 PACSIN1 PDGFRB PFN2 PGAM1 PHF5A PKP4 PRPF6 PSME2 PSMF1 PTMA PTPRF RAB2A RIDA RPL6 RPRD2 SARS2 SCAF4 SF3B2 SMC1A SSRP1 STT3A TARDBP THBS1 ZFR

Column: mmc3.xlsx-RPE_biological_process-Unnamed_701
Genes (46): ABCB6 ADAM10 AFDN ANXA5 APPL1 ASS1 BANF1 BCAS2 CAT CFL2 CPSF7 CSE1L CTSZ DBNL DDX3X DEK EIF4G2 G6PD GOT1 HACD3 HLA-B MATN2 MTA2 MTDH MTHFD1 MYLK NAGK NME1-NME2 PADI2 PAFAH1B1 PCNA PGM1 PLEC PPP1R9B PRPS2 PSIP1 PSMA6 SEMA3B SHMT1 SORBS3 SYMPK TIMP3 TMED4 UBE2M XRN2 YWHAH

Column: mmc3.xlsx-RPE_biological_process-Unnamed_702
Genes (47): ABCD1 ACOT9 AKAP8L AMFR ANXA7 APEX1 CAV1 CLCN2 CLTC CMBL CPSF6 DKC1 EFEMP1 EPPK1 EPS8L2 FARSB GNAS GSTM2 GSTP1 HLA-C HPRT1 IL33 LAMA2 LRPPRC MAP1B MAPK3 MPST MTHFD1L NRP2 NSFL1C NUP93 PFKM PIAS1 RALY RBM25 SF1 SIRPA SLC35B2 SMARCA1 SMARCE1 SUPT6H TARDBP TMED7 TRIM28 VPS13C VPS4A XRCC5

Column: mmc3.xlsx-RPE_biological_process-Unnamed_703
Genes (46): ABCA7 ATP1B2 CAMK2D CAT CNP CTBP1 DCTN2 DPP3 DYNLL1 ELOB ENO2 GSS HSP90AB1 HSPB8 IPO5 JAM3 KDM1A MAVS ME1 MYBBP1A NASP NDUFA6 NDUFS4 NPM1 NUP210 NUTF2 PAICS PEBP1 POLR2E PPP1R10 PRKCD PRMT5 PTK2B RAB38 RPL21 RPL4 SLC23A2 SMARCA1 SRCIN1 SRRT STXBP1 TCIRG1 TCOF1 TMPO UBA2 ZYX

Column: mmc3.xlsx-RPE_biological_process-Unnamed_704
Genes (46): AK5 ATP5PB CAND1 CDC5L CKB CNN2 COLEC12 CTBP2 CTSH CTSZ CYP1B1 DAGLB DCLK1 DDX3X FTL GTF3C5 HK1 LMAN1 LONP1 MAP1B MBP MLYCD MYO1D NFIX PC PDCD6IP PDHA1 PICALM PIP PPM1B PPP3CB PSMA6 PTGIS RFC1 RIDA RPL7 RRAS RRBP1 SMARCC2 SNRPA SNX12 SRC SRI SRSF10 THOC1 UGDH

Column: mmc3.xlsx-RPE_biological_process-Unnamed_705
Genes (45): AKAP12 ARFGAP1 ASH2L CAPZA1 CKAP4 CST3 CSTB DAG1 EIF3B ENTPD8 FABP5 FLRT3 HYDIN IGF1R KDSR KRAS MBP MTAP NIPBL NPM1 NR2C2 PAF1 PARP4 PIN1 PKM POLR2A PPIB PPP1R9A PPP2R1A PTGIS RBM15 RBM42 SFRP5 SLC7A5 SNX4 SPTAN1 SRSF3 SSR1 STS STXBP2 TFAM TGFB1I1 THRAP3 VPS13C VPS4A

Column: mmc3.xlsx-RPE_biological_process-Unnamed_706
Genes (43): ABCD1 ANXA7 APRT AZGP1 BST2 COL1A2 DCLK1 DNASE1L1 FAF2 FARSA FASTKD5 FOLR1 GBA2 GPI GPRC5B GSTM3 GSTP1 HNRNPA2B1 HNRNPL HSP90AB1 HSPB1 IFI30 INPP5K IPO5 IQGAP1 KDM3B KHSRP MACROH2A1 PLOD2 PLXNB3 PRDX1 PTPN11 RAP2A RBM26 SIN3A SMARCC2 SMPD4 SRRT SRSF4 SYP TOLLIP TP53BP1 UBE2Z

Column: mmc3.xlsx-RPE_biological_process-Unnamed_707
Genes (46): ALDH1A1 ALDOA AP2M1 ATP2B3 ATP6AP2 BCKDK C2CD5 C3 CARS1 CMPK1 COLGALT1 CPZ CRAT CRK CSNK1G2 CTSH DAAM2 DDT EIF4A3 EPN1 FLNA GOLGA2 HNRNPA1 HPRT1 IGF1R JUP LTBP2 MAP2K2 MDK NPEPPS OPLAH PHC2 RAB14 RANBP2 RPL31 SERPINB6 SF3A2 SMCHD1 SOD3 SRP19 STXBP1 THOC1 THOC2 UQCRQ WARS1 YWHAH

Column: mmc3.xlsx-RPE_biological_process-Unnamed_708
Genes (46): ACTN4 ANGPTL4 ATP6V1G1 BAX C3 CBX8 CD9 CFL2 CLU CRK CST3 DHCR7 DSC1 FKBP1A GPX1 GTF3C5 IMPDH2 KRAS KTN1 LMBRD1 MAPK3 MFGE8 NDUFV2 NIBAN2 NUP160 OTUB1 PAF1 PCNA PIAS1 PLP1 PRDX6 PSIP1 QPRT RBM4 RRAS SGTA SLC2A1 SMPD4 SPCS2 SRCIN1 SYNPO THY1 TOP1 TRAM1 USP14 WDR1

Column: mmc3.xlsx-RPE_biological_process-Unnamed_709
Genes (46): AARS1 ABCA7 ACTN1 AGRN CAMSAP3 CERS1 CRMP1 DUT ERO1A FHL2 FRZB FUBP1 GSTM3 GSTP1 GTF3C1 GTF3C4 HMGCL IPO7 IQGAP1 JAM3 KDM1A LIMS1 MPP2 MSI1 MTOR NUP43 PGK1 PLIN3 PLXNB2 PRDX2 PSME1 PTGES3 RPS8 SAE1 SBDS SETD3 SF3A2 SYMPK TLN1 TMED2 UAP1L1 UBE2M UBXN6 UCHL1 YWHAE ZC3H14

Column: mmc3.xlsx-RPE_biological_process-Unnamed_710
Genes (44): ALG9 APP ARHGDIA BRD4 BST2 CAMK2B CDC37 CKB CNTN1 COTL1 CREB1 CUL3 DDX3X DSP EXOSC2 FDPS GLO1 HSPB1 IGFBP7 INPP5K ITGA6 KRT16 KRT85 LAMC1 MAGT1 MPST NCBP1 NCBP3 NUP98 PAWR PDGFRB PFKP PGAM1 PLD1 PSMB6 RALY RPL37A RPLP2 SLC25A23 SUN1 TBCB TRIM28 UQCRB ZNF207

Column: mmc3.xlsx-RPE_biological_process-Unnamed_711
Genes (44): ACTN4 AGA ALDOA CAB39 CCT2 CREB1 CTR9 DBNL DEK DNM1L EIF4A3 FKBP1A FUS GSK3A H1-10 HDAC1 HECW1 HNRNPH1 KRT6A LAMC1 LTBP3 LZTFL1 MAN2B2 MLYCD NCOR2 NR2C2 PADI2 PARK7 PGM1 POLR1C PRDM16 PRDX2 PSPC1 RBM47 RHBDD1 RHOBTB3 SMC1A SPTBN2 TARS1 TMED2 UBA2 USP9X YWHAE YWHAH

Column: mmc3.xlsx-RPE_biological_process-Unnamed_712
Genes (42): ABCA2 ATP2B1 BIN1 CELSR2 CKAP5 COL4A1 COX5B CPSF1 CUL3 GALNT2 GDI2 GNAS H1-5 HAGH HSD17B4 IGF2BP3 KDM1A LAMB1 LGALS3 LONP2 MAD2L1 PIAS1 POLR2G PPIB PRDM16 PRPF31 PRPS1 PSMD3 PTBP1 PTK7 RFC1 RHOBTB3 RRAS SLC12A2 SLC25A12 SRC TMED10 TRIM28 TRIOBP TWF1 XRCC5 YWHAZ

Column: mmc3.xlsx-RPE_biological_process-Unnamed_713
Genes (44): ALYREF ANXA5 ATP6V0A1 BST2 CAVIN1 CELSR2 CERS1 CRK CRYAB CSTA CTNNB1 CYC1 DDX39B EFTUD2 GPS1 HLA-A HLA-C HNRNPC INSR LTBP3 MOSPD2 MRPS9 NAMPT NCOR2 NDUFA12 NFIX NUP205 PARK7 PARP1 PARP4 PEF1 PIN1 PPCS PPP2R1A PTPRA RBM39 RBM42 RPA1 SF3B4 SLC27A6 SMARCA1 TFIP11 TKT TMOD1

Column: mmc3.xlsx-RPE_biological_process-Unnamed_714
Genes (43): ABCE1 ACTN4 AKAP12 ALDH1L2 ANXA1 CAD CDC5L CPNE1 CSTF2 DAB2IP DCLK2 DCTD FUS H1-0 HNRNPM HSPA4 HSPB1 IARS2 LSS MAP2K2 MYH11 NAP1L4 NDUFB1 NUMB POR PPT1 PSIP1 PSMD3 PUF60 RAB2A RALB RFC4 RHOB ROMO1 RPS8 SERPINF1 SMARCA4 SORCS2 TAPT1 TP53BP1 TUBA1A WASL ZDHHC5

Column: mmc3.xlsx-RPE_biological_process-Unnamed_715
Genes (44): ABCA7 ANKFY1 ARID1B ATP8A1 CELF1 CLIC4 CSE1L DDT ELAVL1 ENTPD8 HLA-B IGF2BP3 ILK KPNB1 LAMA5 LGALS3 LNPK MACROH2A1 MDK NUP54 PDK1 PGM5 PLGRKT PLOD3 PTPRD RAB10 RABL3 RAP2B RIDA RNMT SF3A3 SFPQ SLC25A23 SMARCA4 SRM SULF1 TCERG1 TGFB2 TMED10 TMED9 TWF2 WDR33 YWHAH ZMYND8

Column: mmc3.xlsx-RPE_biological_process-Unnamed_716
Genes (44): ABR ADD1 AGAP3 AK1 AMFR ANGPTL4 CAND1 CAPZA1 CCNA2 CNDP2 EPHB2 FBLN5 GFPT1 GPR180 HNRNPF HSP90AB1 IL33 LRPAP1 LTBP1 MAP1B MAPK3 MAT2A MDK MTX3 NCBP3 NFIC NUP210 NUP58 PCMT1 PFN1 PIAS1 PKM PRPS2 RABL3 RFLNB RPS8 SCARB2 SEC22B SERPINA3 SUPT4H1 THBS1 TRIM28 UGGT1 VPS4A

Column: mmc3.xlsx-RPE_biological_process-Unnamed_717
Genes (43): ABCA7 ADAM10 ADPRS ANXA3 BRD4 CCDC47 CDC73 CDK11B CELF2 CISD2 CMPK1 CPPED1 CPSF7 CSNK1G2 CTBP1 DAB2IP DDX41 EGFR FUS GSPT1 GSTP1 HSPG2 ILK INSR LLGL1 MARK2 MTA1 MYBBP1A MYO7A NME1-NME2 NPM1 PFN1 PLAA PLRG1 PRDX2 RAC3 RAD23B SERPINF1 SLC3A2 SRSF7 TMEM175 UBE2L3 ZC3H14

Column: mmc3.xlsx-RPE_biological_process-Unnamed_718
Genes (42): ARL3 CCNA2 CCT6A CNN2 COL4A1 DCPS DDX17 DDX5 EML2 FABP5 FASN FBN2 FHL2 FLRT3 G6PD GFUS GTF3C5 IMPDH2 KRAS KRT16 MACROH2A1 MAVS MOCS1 NUP153 NUP54 PAICS PARVA PFKM PRKAR2A PTK2B RBM47 RIDA RPS16 SNRPA1 SRRM1 SULF1 TPR TSN TWF2 VMA12 WTAP YWHAQ

Column: mmc3.xlsx-RPE_biological_process-Unnamed_719
Genes (44): ABR ALDOC ANXA1 AP2M1 BST2 CAPZA1 CD9 CLCN2 DDB1 DDR2 DDX3X DUSP3 EDC4 EIF4A2 EXOSC8 FBN2 FKBP4 FOLR1 GFAP GTF3C4 HMGA1 HSP90AA1 ITGA6 KRAS LGALS3 MAOB MBP NAT10 NDRG1 NDUFS3 NDUFS6 NONO NUP133 PAFAH1B1 PGM2 PPA1 RAD21 RPL21 RPLP2 SCARB2 SOSTDC1 SRP19 THBS1 USO1
